Paper: PMC9478530 (part 1 of 2)
Gene lists read by software from the paper's tables and supplementary files (Rummagene). Names were converted to human gene symbols, whatever the organism studied; row order is not kept.

Column: can-22-0198_supplementary_table_s9_suppst9.xlsx-only_corr-Unnamed_1
Caption: Click here for additional data file
Genes (25): TP63, FOXO1, FBXO11, ATM, SPRED1, PTPRD, RUNX1, CYLD, RYBP, FUBP1, GRIN2A, CDH1, APC, FOXP1, SESN3, MLH1, MITF, PTPN2, MRE11, AXIN2, TET2, ARID5B, FBXW7, JARID2, INPP4B

Column: can-22-0198_supplementary_table_s9_suppst9.xlsx-only_corr-Unnamed_2
Caption: Click here for additional data file
Genes (23): DICER1, APC, ARID2, MAX, RB1, MTAP, RASA1, KMT2C, RAD51B, MSH6, BRD4, GRIN2A, CCNE1, MGA, PMS1, BRCA1, PTPRD, RELN, INPP4B, SPRED1, CYLD, MITF, EPHA7

Column: can-22-0198_supplementary_table_s9_suppst9.xlsx-only_corr-Unnamed_4
Caption: Click here for additional data file
Genes (5): ATXN2, PTEN, ARID5B, ZFHX3, ASXL2

Column: can-22-0198_supplementary_table_s9_suppst9.xlsx-only_corr-Unnamed_5
Caption: Click here for additional data file
Genes (14): ACTG1, RECQL4, TNFRSF14, ARID3A, PTPRS, CUX1, DTX1, NTHL1, TCF3, FANCA, STK11, AXIN1, TSC2, NOTCH1

Column: can-22-0198_supplementary_table_s9_suppst9.xlsx-only_corr-Unnamed_7
Caption: Click here for additional data file
Genes (7): DDR2, MET, MITF, KDR, CDK6, RUNX1, KDM5A

Column: can-22-0198_supplementary_table_s9_suppst9.xlsx-all_significant_CNV-Unnamed_2; can-22-0198_supplementary_table_s9_suppst9.xlsx-all_significant_CNV-Unnamed_3
Caption: Click here for additional data file
Genes (30): FBXO11, PTPN2, AXIN2, SESN3, SPRED1, TP63, TET2, RUNX1, CDH1, ARID5B, FOXO1, MRE11, ATM, MAPK1, FOXP1, INPP4B, FBXW7, RYBP, PIK3CA, AKT3, JARID2, FUBP1, GRIN2A, YAP1, MLH1, PTPRD, CYP19A1, MITF, CYLD, APC

Column: can-22-0198_supplementary_table_s9_suppst9.xlsx-all_significant_CNV-Unnamed_4; can-22-0198_supplementary_table_s9_suppst9.xlsx-all_significant_CNV-Unnamed_5
Caption: Click here for additional data file
Genes (25): RB1, MITF, RAD51B, RASA1, MTAP, CCNE1, EPHA7, INPP4B, MSH6, RELN, BRD4, PMS1, CYP19A1, KDM5A, CYLD, KMT2C, MAX, MGA, DICER1, APC, BRCA1, GRIN2A, PTPRD, SPRED1, ARID2

Column: can-22-0198_supplementary_table_s9_suppst9.xlsx-all_significant_CNV-Unnamed_8; can-22-0198_supplementary_table_s9_suppst9.xlsx-all_significant_CNV-Unnamed_9
Caption: Click here for additional data file
Genes (9): ATXN2, ARID5B, PTEN, ASXL2, CDK6, MET, BRAF, ETV1, ZFHX3

Column: can-22-0198_supplementary_table_s9_suppst9.xlsx-all_significant_CNV-Unnamed_10; can-22-0198_supplementary_table_s9_suppst9.xlsx-all_significant_CNV-Unnamed_11
Caption: Click here for additional data file
Genes (23): AXL, RB1, CUX1, TNFRSF14, ARID3A, CARD11, ACTG1, TSC2, DTX1, RECQL4, NOTCH1, ERBB2, STK11, PTPRS, PTPRD, GRIN2A, FANCA, AKT1, AXIN1, NTHL1, TCF3, RAC1, MET

Column: can-22-0198_supplementary_table_s9_suppst9.xlsx-all_significant_CNV-Unnamed_14; can-22-0198_supplementary_table_s9_suppst9.xlsx-all_significant_CNV-Unnamed_15
Caption: Click here for additional data file
Genes (30): GRIN2A, MRE11, RAD50, MLH1, PTPRD, RASA1, RAD51B, MITF, RUNX1, INPP4B, MYCL, KDR, KDM5A, TET2, FOXP1, PTPN2, CDH1, TGFBR2, CDK6, BRIP1, MET, SPRED1, BRCA1, RB1, RELN, TP63, APC, NF1, ATM, DDR2

Column: can-22-0198_supplementary_table_s9_suppst9.xlsx-CNV_with_known_signif-Unnamed_9
Caption: Click here for additional data file
Genes (59): KMT2C, KDR, CDK6, CDH1, RAC1, BRAF, MET, PTPRD, ERBB2, KDM5A, CARD11, YAP1, AKT3, TGFBR2, AXL, SPRED1, FBXO11, MGA, ETV1, RYBP, RAD50, RELN, DTX1, PTPRS, BMPR1A, FOXO1, MSH6, NF1, ATM, MITF, DICER1, RAD51B, APC, PTPN2, EPHA7, ZFHX3, ATXN2, PAX5, FOXP1, MTAP, TET2, SESN3, PIK3CA, ASXL2, TP63, MYCL, MRE11, ARID2, PMS1, INPP4B, CYLD, JARID2, BRD4, PTEN, BRIP1, GRIN2A, MAPK1, ARID1B, BRCA1

Column: can-22-0198_supplementary_table_s9_suppst9.xlsx-4563_3361_cnv-Unnamed_8
Caption: Click here for additional data file
Genes (76): CLEC12A, C14orf180, BTG4, TBR1, TEX14, GLRB, DCHS1, HERC5, ZSWIM5, AK1, SARS2, USP48, ARPP21, NRXN3, BMPR1A, KRT31, CNPY3, ATP8B3, WIZ, TRIM35, NOTCH3, GRM5, SNTG1, SMARCC2, STXBP5L, NUCLEOLIN, ANKRD30B, ADGRA3, ZFTA, ITGA11, MNT, NIBAN3, TTC1, NFKB1, SMG1, RFNG, USP54, BTAF1, PLXNB2, CUX2, ADAD2, NEB, FSIP2, ZNF844, NBPF20, COL6A2, ZNF705A, FRYL, SNRK, SMG7, RAP1GDS1, HECW1, DENND2B, CLN3, PALD1, MSL2, SERINC2, KATNB1, TMC7, TNRC18, ABL1, DOK4, DPYD, OR8D1, HAUS5, NPIPB5, PUS7, SLC22A13, SAMHD1, BICRA, MEGF11, APEH, HIVEP3, CBLL1, PCDH15, CELSR2

Column: can-22-0198_supplementary_table_s9_suppst9.xlsx-4565_3361_cnv-Unnamed_8
Caption: Click here for additional data file
Genes (984): ITPR2, ACACA, CLASP1, RBM26, TLK1, TTLL4, NKAIN3, ITPR1, DOCK3, GABRB3, SNX13, MOB3B, MAGI1, GYPE, BMPER, SPAG17, MYPN, PCDH17, AGBL1, CDH18, XPO1, PKD2, POLR3B, MIB1, SREK1, MAN2A1, ACBD6, SLCO5A1, HYCC1, RGS13, FAM135B, TNFSF18, PPP3CA, PHTF1, ZNF519, HACL1, NWD2, DNAJC6, VPS8, KLF12, VCAN, TMEM144, DMXL1, CLASP2, FUT9, CLVS2, ELMO1, CACNA2D3, AKAP6, TRPS1, IGFL3, ZWILCH, MLLT3, DNAH11, TTC12, MGAM, CDH1, NT5E, KLHL1, FSHR, CCDC6, PRDM5, SP140, PLG, ANGPT1, DYRK1A, CUBN, ANO5, WDR17, RDX, PREX2, PTPRD, FNDC3B, SIK2, KIF1B, CDH12, BOD1L1, PDGFD, SPAG9, SUGCT, ERC1, LINGO2, TGFBR3, DIP2B, UBASH3B, PHF21A, EHF, ZNF318, TMEM117, EYA1, NEB, QTMAN, TNPO1, STAG1, BRWD1, PDS5A, BBS9, GABRB2, CNTN5, MIA2, UNC5D, PARP12, CENPE, TRHR, MMP16, TMEM123, TNR, WDFY1, NFX1, AFG2A, HCRTR2, MCUB, ME2, FUT8, USP15, C2CD5, ARHGEF26, FCRL1, RYBP, SANBR, BIRC6, MALT1, VAV3, PPARG, DDX6, DGKB, LRTM3, STARD9, KYNU, SI, SLMAP, CENPC, RGL1, THSD7A, STRBP, CTTNBP2, TOP2B, TMEM245, GULP1, LMNB2, AKT3, ZEB2, GRK3, SORL1, PRIM2, PLXNA4, CEP162, PRDM6, ATP13A5, CACNA1A, XRN2, MEP1A, ABCC9, CRIM1, CFAP44, LIPI, ARHGAP44, RHOT1, CDH19, PPP1R12A, FRMD5, CCDC88A, ATM, FMN1, NPNT, SCAPER, GBE1, PACS1, SYT9, UBR3, ENPP3, ATRN, USO1, ABCD2, DSPP, PTPRC, ATP6V1A, ANKRD42, ADAMTSL3, CYYR1, CYLD, SHPRH, CYTH1, PDE7B, KPNA5, JARID2, XPO4, APP, NCKAP5, KCNN2, CACHD1, DNAH6, CHD9, PKHD1, ASPH, HNMT, NEGR1, BZW2, HORMAD2, CD36, ADAMTS12, CCDC18, GNAQ, STK31, GRIK2, TBC1D32, DRC8, TANC2, ZNF532, RFX3, SLC38A1, NOX3, PSMA8, NRXN1, ZNF451, COL19A1, MITF, TRDN, CC2D2A, CDH10, ADAMTS9, TTK, ZMYM2, PARP8, RB1CC1, OR8B3, FLI1, NOTCH2, CSMD2, GUCY1A1, PIAS1, USH2A, DEUP1, RP1, SLC22A3, ROR1, PDE4D, REV3L, RUVBL2, LRBA, ST8SIA6, RNMT, FAM174A, COL6A5, ECPAS, DARS1, PACRG, WWOX, RNF24, KCNA3, MEPE, NRXN3, EPS8, SEMA3C, C1orf87, PDE11A, PHF20L1, IFT80, HFM1, TBX15, GPD2, CSMD1, SH3RF2, USP31, COL11A1, VPS13C, ZEB1, VPS54, AOX1, GABRR3, FREM1, ZNF85, TNIK, DCHS2, VPS13A, C10orf90, PPP1R12B, ALG5, PPME1, ADAMTS5, MUC4, SERPINB11, MRE11, TECTB, CTSC, ATRNL1, ARHGAP20, ARHGAP26, DNAH3, FN1, PLCL2, ITFG1, SCMH1, LARS1, CDK14, HEATR3, ECT2, FAM13C, ATG2B, FRAS1, CCDC91, PIWIL1, PTPRM, IQGAP2, PDE5A, SEMA6A, TP53BP2, CADM2, DENND4A, KCNMA1, ACSM4, UTRN, LRP12, ELP4, GPHN, TPP2, XRCC5, DCC, FSHB, CDC42SE2, CPD, SHTN1, MOCOS, MBD5, MYO5A, ADAMTS18, GPR85, SRPK2, MIOS, ABCD3, PLD5, TTC8, SEMA5A, KIAA1549L, FER1L6, FDX1, ITPRID1, PLSCR5, XPR1, FSIP1, DENND5A, TPH2, CP, BTBD3, GALC, COL12A1, STK39, RAB28, PGM1, NEK1, MDGA2, SPATA6, SERGEF, AFF4, MYH15, ROBO1, ALMS1, PIEZO2, DYNC2H1, VTCN1, NEK10, INTS9, HERC4, ABCA12, KIF16B, MAGI3, SEMA6D, RGS7BP, LEMD3, CD109, SNAP91, PDE10A, NEO1, PEX7, MMS22L, GANC, ATL1, ASAH2, HEATR5A, ANKRD12, CSRNP3, OSBPL1A, DNAH5, GLIPR1L2, CADPS2, ERO1A, STXBP5, NCAM1, MYOM1, ADAM23, TINAG, LAMA4, KIFAP3, PAMR1, DPP10, CAMK4, P4HA3, CADM1, REG3A, UST, HMCN1, CREB3L2, RNF217, PHACTR2, ASPM, NBPF20, R3HDM2, ARHGAP15, CPVL, PRKACB, CAMSAP2, RNF38, PKIA, PIWIL4, USP6NL, SIPA1L2, MIPOL1, ANXA1, NDC80, HYDIN, TLR4, ITGB6, TXNDC2, KALRN, SEC23IP, DDX4, SKAP1, KCNT2, ACVR1, KIAA0319, KIAA0825, EPB41, COMMD10, INSL4, XIRP2, PLXNC1, INO80C, MYO3A, TYW1, SCAF8, GALK2, ITGA8, MUC16, YAP1, HIPK3, PCDH15, RAPGEF5, FAM135A, KIAA0586, AKAP7, LNPEP, OR1A1, EIF4E, TBC1D5, KCTD16, NRG3, OR2T5, SDCCAG8, STXBP5L, KCNB2, CECR2, ATXN7, SIPA1L1, DSC3, ANKRD26, CALCR, NME8, GABBR2, PAN3, ANTXR1, CARMIL1, UBA6, SPATA7, SRSF3, CCDC102B, IPO8, PPFIA2, LAMA2, TEK, TAAR5, SPIRE1, CCDC83, TRAPPC8, GRM7, DENND5B, KDM3A, LRRC69, GRAMD1B, UNC80, EYS, BBS10, MCHR2, TDRD7, RANBP17, ABCB11, ZRANB2, SVEP1, FRRS1, TLL1, MBNL1, SWAP70, VEPH1, LRP1B, TMEM156, CCDC158, LIMCH1, PARVA, ITGA4, ZNF98, INPP4B, ARHGAP10, FOXP1, UNC13B, PDZD2, MYO5C, ATCAY, SEC31A, TGFB2, SORCS1, FAT3, SYCP1, CFHR2, MECOM, VPS13B, ATP8A2, COLEC12, KLHL5, PRKCB, OAS2, DTHD1, MYO9A, LRIT3, ZNF280D, GSK3B, ARHGAP42, ACAP2, TTC39C, HBS1L, PID1, TYR, PHF14, USP34, CCNY, ITGA1, PARD3, NAA35, OR1C1, SUCLG2, KDM1A, RFC1, ZNF410, ANTXR2, NEK7, BMAL2, MED12L, SLC4A7, DEPDC5, ZNF33A, CHD4, DENND1B, DOCK7, FAM13A, TASOR2, ENKUR, ARPP21, RNLS, LMOD3, DNAH14, CES5A, TRANK1, FGF10, COPS2, A1CF, PLCE1, ATG4C, ASIC5, SCN10A, PTPN13, ATP10D, CEP164, SLPI, TUSC3, LAMA3, ENDOD1, DSTYK, NHSL1, BAZ2B, GFPT1, GIN1, MTREX, KIZ, BCL9L, RSRC1, WDR36, DISP1, NELL1, C12orf71, TJP1, PHLDB2, SH2D4A, RNF13, GRIA1, TMC1, CDON, NAV3, C8orf34, RYR2, RBBP8, PRKCE, CNOT1, NOX4, FHIT, MAL2, BLVRA, ERI1, ALK, EDIL3, PARD3B, DDX10, CEP85, KIF20A, GRHL2, ZNF207, PTPN2, CCDC73, SWT1, HS3ST5, HECTD4, SESTD1, ETS1, LYST, KCNH7, FAM81A, PTPRQ, DAPP1, CNTNAP5, PDZD8, CDC14A, IQCH, TTC29, TP63, MORC1, ERICH6, SMG7, MIMS1, PDE1C, EPHB1, DNAH12, UFL1, ANKS1B, SHC4, ADGRL3, ADGRA3, CDH9, UGGT2, ST7L, TBCEL, PMFBP1, SLC30A9, CTNNA3, PICALM, HTR3B, SHOC1, CEP295, ERBB4, PTK2, RYR3, SLC24A2, C8A, NFXL1, DOCK2, TET2, CLSTN2, ITGA9, ACSM1, OTOGL, SMCHD1, CLOCK, CSMD3, CD44, NSUN3, RHOBTB3, SYNE1, GAS2L3, NCKAP1, REPS1, SMARCA2, BANK1, ADGRG6, FGD6, COP1, JHY, CNTN1, POU6F2, SYT16, TASP1, TBC1D15, SLC39A10, TTC21B, PIP5K1B, FAM216B, ATF7IP2, SSBP2, RALGPS2, PALS1, ARFGEF1, ANKRD31, AMY2B, KCNH1, SCUBE2, AMPH, MCF2L2, LRRIQ3, RASGRP1, FER, ZCWPW2, CEP290, PLS1, HMGA2, ELMOD1, SLCO1A2, ARHGAP21, CTNNAL1, RBMS3, ARHGAP18, GRID1, FAM114A2, TMPRSS12, UBE2U, GRIA4, VRK1, SNTB1, UGT2B17, USP25, SOX5, RMND5A, FMO2, PTPRG, USP40, SPHKAP, ADAM7, FBN1, SESN3, CASP1, SPOCK3, CD163, BBOX1, COMMD1, UNC13C, BRD10, PIK3CA, CCDC171, GUCY2C, FLVCR2, AIG1, EEA1, RTTN, PDHX, GMPS, LPA, KHDC4, OR5D16, SERINC5, CDKAL1, SYT14, NRIP1, KCNC2, SYNE2, SMC6, CCDC81, DCDC1, LRRC7, SLC5A8, USP54, DOCK8, TAF4B, KIF11, FANCC, EXOC6, PRMT3, TAFA2, CEP152, NEK11, CHCHD6, LRRC8B, SLC36A4, SLC38A11, SLF1, IKZF3, STT3B, SLC35D4, SLC1A3, TMCO5A, ATP2C1, WDPCP, APC, TSPAN8, BLTP1, CFAP95, SLC38A4, SENP7, ATP8A1, BEGAIN, ATP8B4, ADCK5, GDAP2, GRM1, POTEA, PCSK1, SNTG1, WWP1, ANO6, SCIN, ADGRL2, SIK3, TENM2, MATN2, ME3, AHI1, LMBRD2, NR3C1, ACOT11, ZDHHC17, ITGA2, LIFR, LRP2, GRM5, CXCR5, ZNHIT6, CNTRL, ZBTB44, CEP126, ATP6V0D2, ROCK1, PIWIL2, PGR, ZFHX4, CDH8, IKZF2, ELAVL4, ARCN1, RHBDD1, SPRED1, ACTBL2, OR5I1, SLC14A1, CDK5RAP2, SLC28A3, ARHGEF12, DST, USP47, DRAM1, CADPS, CEP128, COLGALT2, ADGB, PIK3AP1, CCDC170, RIMS1, CCDC138, SRBD1, GRIN2A, EPB41L3, SLC38A6, AGBL4, MLLT10, CD200R1, HECW2, PLOD2, CSGALNACT1, CEP192, TLK2, PRUNE2, KCNJ3, SOX6, COLEC10, CABIN1, GOLGA4, HDAC9, PRRC2C, CPNE8, FOXO1, GPR176, VWA8, GNPTAB, GRB14, CLCNKA, USP24, NDST4, ARHGAP32, NOP58, TTC28, LMNTD1, EHBP1, GRIP1, OSBPL9, PPIP5K2, DLG2, ZBBX, RABGAP1L, KRT35, FBXO11, STMN2, MON2, CDH13, MGAT5, MRTFB, MRPS27, ANKRD36, TEX15, MCTP1, DNAAF10, OVCH2, MAPK1, XPO6, HCFC2, FOCAD, ROBO2, SLAMF6, BICC1, L3MBTL4, NBEA, RELCH, MAP3K5, RALYL, SLC35F4, WDR75, USP28, MAML2, SV2C, NEDD4, TMEM135, SMC5, PATJ, ZDHHC2, MTA3, AMOTL1, FLG, FNDC3A, PCNX2, GLRB, ANK3, GALNT1, CPED1, FLNB, ADCY8, TSHZ2, HEPHL1, KHDRBS2, RIMS2, HSD17B12, PREP, PLEKHA5, NUBPL, ADAMDEC1, TOPAZ1, CSNK1G1, HS3ST4, RTKN2, EPHA6, ARHGEF28, LRPPRC, NUP93, LEKR1, EPHA10, CD86, CUL5, SLCO3A1, CEP112, POTEC, TFPI, SPEF2, CORIN, FGF14, GALNTL6, NOL4, GBA3, NLGN1, PCSK5, PYGO1, UNC79, EXOC6B, MAPK6, ABCA13

Column: can-22-0198_supplementary_table_s9_suppst9.xlsx-4569_4893_cnv-Unnamed_8
Caption: Click here for additional data file
Genes (963): FMN2, ODF2L, FTO, KRR1, INSL4, SOX5, BORA, SATB2, GPBP1, TARP, ALDH1A2, IFNB1, KTN1, SYCP1, PCDH15, PAPPA, SHPRH, SCARB2, MARK3, TBX15, PLCL1, LPAR1, FSHR, CD2AP, HDAC9, MUSK, SPRED1, AQR, ZNRF3, SNX24, CSN3, SVEP1, USP34, ST8SIA6, ABHD17C, DYRK1A, LNPEP, CHD9, ELP4, BBS9, CNTN3, ADAMTS3, OR13C4, NRG3, RPGRIP1L, FOCAD, HTR2A, TMEM182, NAA35, RPS6KA5, SLC35D4, CTNNAL1, BANK1, SUPT3H, VPS54, NEDD4, PIGN, SLC26A9, APP, TBK1, TRDN, ONECUT1, SLC25A46, UBE2Q2, SLC6A11, DMTF1, FRMD5, MITF, RIC8B, ANKS1B, CCSER1, NOVA1, THUMPD2, USO1, SEMA3B, WDR93, CCDC50, C9, VIPAS39, TACR3, ANKRD17, EEIG2, CRIM1, PLPPR2, CSRNP3, CD1E, TENM2, HIRA, AGBL4, ZNF280D, DCHS2, SACK1A, HOMER2, CADPS, NCKAP5, PLIN5, CSPP1, KCP, FCHO2, GRIK2, MS4A4A, RB1CC1, NCOA7, PYROXD2, ANK3, SHC4, FLT1, GOLGA5, MDGA1, SLC26A7, MTRF1, TRMT1L, ADAMTS9, SLC9B1, PDE4B, AHR, TRIM33, ARAP2, FAT4, PCDH17, ATG10, TMTC3, ARHGEF38, IARS1, PKN2, RIMS1, MGAT5, NOX4, MRTFB, SIM1, MDH1B, CTNNBL1, SLCO4C1, CNTNAP5, MLLT3, PPARGC1A, KIF21B, PTAR1, PIP5K1B, PPFIA2, RNLS, MYO3B, FANCC, BRCA1, REV1, KMT2C, UACA, ADAM20, PKHD1, NFXL1, CDH10, STIM2, FANCM, KCNK2, PCDH7, ZNF324B, KIF20B, OCA2, SYNE2, TANK, PIAS1, CERS2, ATF2, CERS3, FNBP1L, RORA, NAALADL2, HMGN3, MRPL1, RALGAPA1, FUT8, BRWD1, FSHB, SPATA7, KCND2, AGTPBP1, USP3, NOSTRIN, ATP2B1, DDX60, TTLL4, ALKBH8, ABI1, SLTM, DIAPH3, STX7, VPS8, SRBD1, CLDN10, EVPL, MAMDC2, PLB1, MOB3B, FGF10, ZWILCH, PIK3C3, FRYL, CRB1, DCTN4, PCCA, SLC39A12, ATP6V0D2, SLC12A6, HEATR4, BAZ2B, ACVR1, MMP16, ADGRL3, SLC6A15, ITPRID1, KCNIP4, CES5A, RYR3, AKAP11, NRP1, MIS18BP1, GPHN, CARMIL1, UQCRB, SLAMF6, HS6ST3, FAP, FRMD6, HIF1A, LRP1B, GDA, CCDC93, VCAN, AGL, SESTD1, NEB, EIF2AK3, WASF1, AP3S1, DPYD, PAN3, MPP4, RNF150, PLD5, CDK5RAP2, TLE4, SEMA3E, PAXBP1, DYNC1I1, OR13C3, STXBP6, KMT5B, PPP1R9A, DENND4C, ADGB, LAMA2, PRKG2, DSCAM, SI, ICE2, IFT43, PKHD1L1, GPATCH2L, ATAD1, IL23R, RALYL, MAP2K5, BLTP1, FBN1, AMY2B, NBEA, EFNA5, HSDL2, TMPRSS15, SNX7, ADAM23, AMY2A, PTPRD, ATP2A1, SH3RF1, NPAS3, TRAP1, RSPO3, TRPM3, KHDRBS2, NELL1, PSME4, FNDC3A, ANO4, CLASP2, EFL1, HECTD1, ITGB3BP, ATP5F1D, SMARCA2, PTPN21, NTNG1, MNAT1, CSNK1G3, SCIN, HOOK1, KCNQ5, FYB2, MAP4K5, ANO10, HECW2, ODAD2, SCN9A, LARGE1, NAA16, LMO7, ZGRF1, TPP2, INTU, ZNF277, DYNAP, WDFY2, UTRN, KAT2B, CCDC138, CCDC83, FMN1, ENTPD7, NFIB, EPB41L4B, CNBD1, DCP2, RNGTT, ZSWIM2, DPH6, UNC13C, CEP295, WDR70, RAB8B, MRC1, LDB2, SLC24A2, DDX10, MECOM, ITGA1, CAMK2D, SPAG16, CYLC2, APC, CASP12, MYO5A, UBE2V2, KCNMA1, GANC, CNTLN, KCNT2, KATNAL2, ATP2B4, ADGRL2, KIF6, WDPCP, GUCY1A1, TBC1D15, RGL1, NCOA2, TMEM165, EPB41L4A, ADGRG6, CWF19L2, COL6A5, TMEM234, TUT7, TTLL5, KRABD5, PDHX, GRB14, CPPED1, CCDC91, KDM1A, TADA2B, FBXO32, MCTP2, NME8, SGSH, CSMD1, TCF4, HERC1, ANGPT1, WDR49, DOCK8, HEATR5B, GRIA4, CLCA2, PARD3, UQCRC2, LCORL, ZNF804A, BRD4, NEBL, PHLPP1, ADAM10, GRM3, UBR2, BMP10, CXADR, WDR72, XCL1, TYR, AKAP13, SLC16A12, PIBF1, NEO1, GKAP1, GPR139, IFT88, ANKRD18A, BNC2, KIF21A, TTC17, SMC5, RBM44, PRDM5, SCN7A, C2CD5, HMBOX1, PCNX1, RABGEF1, TTBK2, CLIP4, GLS, IQGAP1, ZNF532, SHOC1, DNAH7, GAP43, CAPN1, CXXC4, FIG4, MEGF9, LRRK2, TMEM232, C8A, CREB5, KCNH5, FBXL7, VWA8, ARMC3, RFX7, ATOSA, ABCB11, MAP3K5, SCFD1, NTRK2, MAP2K6, POLR2B, ABHD2, GNAQ, TIMD4, TBC1D5, TRPC4, TRPM6, GRIN2A, SPTLC1, CALD1, CSN2, STON2, RAD51B, ATP1A4, SLC25A21, TRAT1, SLC12A2, LRRC9, PYY, CUL5, ATL1, MIPOL1, ATP13A5, PLPPR1, MACROD2, SLC12A1, FREM2, PDE3A, CYLD, PSKH2, PTDSS1, CEP128, KIAA1958, GABRB3, EXOC5, KIF27, MYOM2, NFIA, DTWD1, SCN2A, SLAIN1, DTNA, ACP3, SLC4A4, ANKRD28, CATSPERB, TSPOAP1, ASAH2, TESK2, OSTC, PELI2, ARHGEF3, SGSM3, ELAVL2, COL25A1, SOBP, CBLB, TTK, SREK1, LRRC7, TMA16, AGBL1, EPGN, C8B, POTEG, FXR1, SYBU, ABI2, SUPT20H, URI1, DGKH, EXOC6, DNAH5, THSD7A, CCDC7, MAP9, CLEC2D, LAPTM4B, TTC23L, PARP8, IGFL2, SLC4A8, BOD1L1, SGPP2, SUGCT, TDP1, SERTM1, DNAH3, ARID2, THADA, PDE1C, ABCA13, VAV3, ACP1, LHFPL6, CCDC191, PLCE1, WDHD1, SOS2, CMTR1, TDRD7, PYGO1, ZNF717, KLHL5, SYT16, NETO1, IL7, C5, ANKRD33B, SEC23IP, ITPR3, SLC4A10, ENTREP1, CYBRD1, TMC3, FSTL4, MROH5, PKIA, LIPF, CCDC122, KDM4C, THRB, MAGI2, IFT57, DLG4, ECPAS, BCAS1, PCLO, FBXL4, ZNF676, EPHA6, CYYR1, ZCCHC7, DCT, MTMR9, NMD3, UBR1, USH2A, ASTN2, PDZRN4, STARD7, PMFBP1, CHPF2, TECRL, MBD5, MYO1B, MYSM1, TAX1BP1, SOX13, KCNJ3, WWOX, ASPM, PGM5, ACSM1, SLC38A11, RPS6KC1, WDFY1, DDX41, ZC3H13, ANKRD18B, CADM1, PAX3, MYO9A, CTIF, DOCK5, SLC9C1, MAP4K4, ZNF846, FAM227B, RFC3, CARNMT1, TCF12, COL11A1, AASS, IFT80, STRBP, PTPRK, DPP10, COL19A1, ITGBL1, IGSF5, ZNF117, CPSF2, AHCYL2, NFKB1, CWH43, RGR, SYNE1, DCC, DGKB, COBLL1, PEX3, GHR, MAP3K7CL, CCDC171, ZNRF2, ZC2HC1B, EPHA4, NCDN, IL21, NUBPL, CRYBG3, DACH1, MORF4L1, TRPM7, PRKG1, PCSK5, XPO4, NRXN1, SFI1, PPP1R21, CDK14, LTN1, MPP7, RECK, NNT, KIF25, SLAMF1, ABCC4, SPNS2, PRUNE2, SENP1, GPR65, NTRK3, GCH1, FDFT1, COP1, MYCBP2, YTHDC2, TTC39B, CENPC, GABRA2, MIGA1, TPTE2, MAGI1, ARHGAP9, XPO6, INPP4B, BRD10, TRIP11, HS3ST4, NDST4, SLIT2, FRAS1, DSC2, FERMT2, CDH8, COL12A1, KIZ, CLYBL, MDGA2, MSH6, AKAP6, PLCH1, SPPL2A, TIAM1, OSTF1, DSG1, CCL8, TXNDC16, ITGA2, ABCC9, ITFG1, DST, F5, NRXN3, PGM1, FRY, QTMAN, XPOT, USP16, RUFY3, DYM, FOXP2, MIOS, TASP1, STX17, MYO16, LINS1, DYNC2H1, ZBBX, TSHR, CADPS2, ATP8B4, GPALPP1, HERC6, NUP58, EPHA5, UNC80, FSIP2, CADM2, CFAP95, ZNF728, CAPS2, DMXL2, TMCO5A, TDRD3, RYR2, SCN11A, LIPI, ARHGAP5, STARD9, ANTXR2, RNASEH2B, ZSWIM6, SNCA, BRINP3, CPED1, SLC8A3, KPNA5, MAPK10, INTS9, SEMA3D, VPS13A, VPS13C, RGS22, HSD17B2, TMC1, C6, PFN1, C21orf91, SAXO1, ZNF607, USP15, TTC3, ALKBH1, GLIS3, C10orf90, PARD3B, LNX2, NLN, EPHA7, KLHL20, CUBN, IL33, MLH3, CNTN1, GRIK1, ORC5, TNPO3, OTUD4, GPD2, GABRB1, NYNRIN, NAV3, EYS, SLC38A6, UGT2B11, PLA2R1, CALCR, YWHAQ, ASXL3, DNAH11, INVS, ARHGAP21, LRRC49, HYDIN, SLC13A1, STMN2, VTI1A, CNTNAP3, LAMA4, ERBB4, G2E3, EHF, GRM5, DYNC1I2, LRTM3, ASZ1, FGF12, SCRIB, ANKRD36, ELP1, ADAMTSL3, GBE1, ZNF609, SCEL, OR13D1, NR3C2, SLC44A1, USP24, PMS2, GP2, KDM5A, MAPKAP1, MGA, FMO2, HDIP1, CSMD3, HAO1, SECISBP2L, SLC15A1, SWAP70, ADAM2, SH3BGRL2, CNTNAP4, OR5B17, BTBD7, UNC79, HEPACAM2, TTC8, UCHL3, SLC9A2, CNTRL, SMC6, RANBP17, PPP4R4, ANKRD44, FCRL1, RAB27A, SPATA20, BRD9, PTPRQ, SLCO6A1, IQSEC1, SERPINA11, BET1, GNG2, NOL4, GYPE, POLR3B, CD163L1, TPTE, TFPI, PRSS12, MINDY3, BRINP1, PRRC2C, KCNK1, CFAP299, CGRRF1, CCDC158, TRPC1, NBAS, MTAP, FREM1, SGIP1, ANO5, TEK, DMXL1, PIK3C2G, CABCOCO1, REPS1, PLA2G4A, FSIP1, NALCN, GABRG2, EHHADH, PDS5B, CEP152, SNAP91, ATG2B, ADGRG7, TTN, UBE4A, ITSN2, RXFP2, ARHGAP18, FAM13A, DZIP3, AAK1, HYCC1, ATRNL1, CCDC88A, ARPP21, TTC39C, KYNU, VWA2, STK39, HNF4G, PMS1, PPP2R2B, TMEM267, DDX4, KLF12, BAAT, TNFSF8, SCN5A, EYA4, SLC16A7, EXOC1, TBC1D32, RASGRP1, COG6, COL5A3, FLVCR2, RIPOR2, ENPP1, CLDN15, ANKIB1, SCAPER, DCAF5, DENND4A, AKR1D1, STAB1, PRTG, ABI3BP, MUC16, PLXDC2, CCDC175, CLVS1, CCDC141, KIAA0586, DICER1, MZT1, MIA2, CACNA2D1, UBE3A, FGF14, ERCC6L2, SMOC1, CMA1, VAMP4, CNTN6, EML5, KCNN2, ING1, CDS1, TLR4

Column: can-22-0198_supplementary_table_s9_suppst9.xlsx-4570_4893_cnv-Unnamed_8
Caption: Click here for additional data file
Genes (323): CAPN1, KRT40, CNTNAP2, LRP1B, SLC13A1, VWA3A, MAP6, PCSK5, CAMK4, NUP210L, OR52E2, TES, DYM, MACF1, AOAH, NDST4, SYNPR, LAYN, DMTF1, KCNQ3, ACAP2, OTOF, MRPL3, FLOT2, AKR1B15, SPPL2A, WDR90, SLMAP, ABHD18, PIK3C3, PDE3B, ITFG1, CFAP299, ZNF99, FERMT2, CSMD3, WWP2, GLRB, PDE10A, ZNF324B, TOX3, VAV3, STAMBPL1, TTC27, CNTNAP5, CNTN3, GRM1, SHPRH, SERPINA11, CNOT3, DMBX1, NALCN, DNAH8, COL22A1, TTN, ZBTB44, MMP16, TRPC7, C19orf38, PLA2R1, KCP, SNRNP40, GABRB1, PRUNE2, MINPP1, PARP8, EFR3A, RTKN2, PKHD1, PXDNL, FILIP1, CORO1C, SLC22A15, TAFA2, FKBP15, TBC1D5, PCLO, HHLA2, NRCAM, NUMA1, POTED, NUCB2, CEP120, TRPM3, SPTA1, PPP4R2, BICD1, LRRTM4, ASZ1, DYNAP, PYROXD2, UNC13A, CERKL, KCNH5, NOMO1, PAX5, FGL1, SMC6, PTPRC, SHOC1, PLSCR5, CEP192, RNF138, USH2A, SLC27A5, LRRK2, USP15, DHX33, DRC11, NELL1, ELAVL2, PMS2, NFIA, NBEAL1, FSIP2, NAA16, NKAIN3, SATB2, WDR59, SOS1, DTHD1, EFNA5, TNRC6B, ANKRD13B, LTN1, APP, GRB14, MRC1, GNAI3, PBX1, HNRNPLL, CD1E, NAV3, WDR70, SLC38A6, CIP2A, QPCT, ELAPOR2, HIPK3, WDPCP, NOX4, COL5A3, PI15, CPED1, RBM44, MELK, CCDC88C, CNTNAP4, DEPDC5, FCSK, GAS7, KCNMA1, IFT74, GRIK2, CYYR1, TERB2, RIMS1, SEMA3D, FMN1, XCL1, MYPN, CSNK2A2, GRM5, CCDC93, CSNK1G1, BLTP1, BRDT, BPIFB3, GART, TFEC, SI, WDFY3, H2BC3, POTEM, TMEM132A, MGAT5, NTNG1, SACM1L, DPYD, ATAD1, CADM2, TDRD5, PDGFRB, KDM1A, ARHGEF3, EPG5, MYOM1, HEPACAM2, ITPR1, MBD5, RYR2, CARMIL1, GTF2H2C, CHD9, SARS2, LMO3, ODAM, MACROD2, POTEI, HORMAD2, IL7, KIN, COL19A1, GFM2, TENT2, MAIP1, BMPER, CHD2, DST, EFCAB6, RGS22, CCNA1, CCDC197, ENTHD1, COP1, FASTKD1, ARHGEF12, ANO4, ZNF646, PDE1C, RBFOX1, SEMA6D, KIAA0319, NRXN1, FIG4, SLC30A6, ZNF727, C8orf34, NT5DC1, C6, DDX60, OR8D2, DOK7, RTTN, ARHGAP26, GALNTL6, CSMD1, TPST2, ANKFN1, MANBA, ROBO2, GOLGA6L6, TADA2B, PTPRD, ROCK2, ANK2, CPS1, ADAMTS3, HSD17B2, SRD5A2, NDC80, CWF19L2, RIC1, SLC5A11, THSD7A, MYSM1, ASCC3, NFIB, SLCO4C1, AGXT, CNP, CRIM1, UBR4, CCDC91, ADAMTS5, DNAJC13, MTTP, MAN1A2, EDIL3, MORC3, RSAD1, GBE1, KCNQ5, API5, CASP12, FAM177A1, MBOAT2, WDR49, DGKB, NR3C2, NAV1, UGT2B7, LOXHD1, CYP4B1, NIM1K, PDE4D, IFNL2, ANKRD33B, NBAS, PAM, UBL7, LRBA, EPHX2, MYH1, DPP10, LCORL, FBN1, CUX2, CCDC102B, PIKFYVE, GPATCH1, RECK, AP2B1, ZFYVE9, TINAG, TESK2, EHF, CELF3, CAMK2D, CLIP2, TRANK1, ARHGAP20, TBCK, PALMD, ABCA13, SNX29, FOXP2, TLK1, FTO, LONRF1, LIPI, INSC, ANTXR2

Column: can-22-0198_supplementary_table_s9_suppst9.xlsx-4476_3913_cnv-Unnamed_8
Caption: Click here for additional data file
Genes (339): NUCB2, HNRNPR, ANKRD7, DENND2C, ZNF624, PHF21A, PTPN13, ZWILCH, PRR11, GNGT1, EIF3E, DDX42, GLT8D2, ABCB1, BCL11A, MIOS, ANKIB1, SPATA6, RNLS, TEX10, HNRNPH1, UBE3C, RHOT1, TRPT1, SLC35F3, CADPS, EPG5, CCDC47, C4orf17, RNFT2, ZNF326, TFEC, SBNO1, TBX20, TRAF5, EML5, PDLIM5, VPS8, SRBD1, TYW1, IL22RA2, CALCR, FAM216B, MME, DPY19L2, PTPRK, MATN2, SP4, CFTR, SNX24, ZNF678, OR2T33, IRS1, HYAL4, HNRNPC, KDM5B, RALYL, USP34, BAZ1B, RPS6KC1, TULP4, SETD5, DCAF5, RAPGEF5, GIMAP8, OCM2, ROR1, KIAA1328, BZW2, PACS1, KRIT1, PBX3, IQCK, FNBP1L, SERINC5, AGR3, OXSR1, PHTF2, SPMIP4, TBK1, PCLO, KLHL7, PUM2, ETV1, FITM1, SZT2, ITGB6, PTPN3, DNAI2, MAGI2, GCM1, OR4P4, KYAT3, CDK13, CTDSPL2, DPP6, SLC25A13, HDAC9, MSANTD2, ZFHX3, SERGEF, CDHR3, USP48, EMX1, HSD3B2, TMEM135, OSBPL3, PLEKHH1, CDHR4, TUT4, LMBR1, ADGRL2, PIK3AP1, FASTKD1, NRF1, CNTNAP2, DCLK2, SRSF1, BBS9, SNX13, TSPAN2, CASP10, ZKSCAN5, TNPO1, LIFR, FAM3C, FAM241B, UACA, PHF14, MBNL1, MUC17, CHD7, ATP2B4, VWDE, MUC12, SLC8A3, RTTN, NIN, PTPN12, PMS2, TOPBP1, ZMYM6, EIF4G3, PARN, EYA3, ELP2, MGAM2, DRAM1, GPNMB, IL31RA, CACNA2D1, CASS4, AAK1, SEMA3E, SEC31A, CENPU, TSPAN12, ESYT2, LRP1B, UBN2, TLE4, NRG1, DNAH9, LDLRAD3, DYNC1I1, EIF3B, AKAP9, DGKI, SCIN, M1AP, EFL1, HERPUD2, HEPACAM2, CAST, GRHL2, TRAPPC11, RYR2, HIPK2, WDR17, CCDC126, BRAF, STK31, LAMB4, JAK1, UFL1, ACSBG2, AHCTF1, LAMP3, ABCA13, PEX1, TNPO3, PKD2, NUP88, MKLN1, CHN2, CHRNA7, SDK1, KIN, SLC12A9, MAGI1, PTEN, HEATR5A, MATR3, ZMYM4, SPMIP7, EED, SRSF3, RALGPS2, CATSPERE, NFAT5, C6orf62, EXOC6B, WDR7, CADPS2, ABCB4, APLP1, PTPRZ1, PSMD14, TLK2, KIF3B, SPECC1L, MYO9A, CCDC175, COL21A1, TANGO6, PGR, CDKL3, DNAJC7, NSUN3, TUFT1, CEP41, SERPINB11, TOP2B, DPY19L3, PSMB7, NAP1L4, HYCC1, CTTNBP2, DPY19L1, PPARGC1A, DGKG, CPED1, ZGRF1, DNAH11, GLS, SHOC1, GZMA, CPVL, SPDYE3, CPLANE1, TRA2A, GRAMD2B, AKR1C4, CLK3, NIM1K, ATXN2, NEK4, NAA25, TPK1, UTP6, LAMA2, GOLPH3L, CLK4, RBBP6, BMPER, ATG2B, MGAM, GAS1, PTBP2, ZPBP, SKAP2, DRC9, PLD3, SNX25, AKR1B10, PNPLA8, ABLIM1, FRYL, NRXN3, SIPA1L1, UBE2N, NPEPPS, SLC4A7, CFAP299, ASXL2, TMTC3, ZNF487, CABIN1, SRPK2, NCOA7, TEX14, NR2F1, MYO6, SRRM4, SRSF6, ITGBL1, GYPE, DNAH7, BAZ1A, SAP130, COL18A1, SPPL2B, DOCK3, PRMT3, FKBP6, GABRB2, C14orf39, SLC38A11, MARVELD2, PRUNE2, AHCYL2, ADAM22, DNAJA2, HECTD4, AOAH, ATP6V1A, LMTK2, TAX1BP1, TMEM248, RFT1, ZCRB1, KPNA7, TPST1, FABP6, PPA1, MAP3K7CL, MCM6, HOXC10, DGKB, CDK6, TES, GLI3, CNOT4, OGDH, ZNF844, RP9, NIPSNAP2, UBE2D3, GRID2IP
